Paper: PMC11824855
Gene lists read by software from the paper's tables and supplementary files (Rummagene). Names were converted to human gene symbols, whatever the organism studied; row order is not kept.

Column: v1.xml-Table_5-Gene
Genes (8): ATM BRCA1 BRCA2 CDKN2A MLH1 MSH6 PALB2 TP53
